Paper: PMC11836339
Gene lists read by software from the paper's tables and supplementary files (Rummagene). Names were converted to human gene symbols, whatever the organism studied; row order is not kept.

Column: 41598_2025_Article_89770.nxml-Table_1-Gene
Genes (8): SFTPB NRG1 ACOX2 ADM SPP1 CCL2 SOD3 PLA2G7

Column: 41598_2025_89770_MOESM3_ESM.xlsx-Sheet2-Supplementary_Table_2_List_of_the_OS_genes_extracted_from_the_GeneCards_with_a_relevance_score_7
Genes (462): MRAP DMPK PTPN3 PTPA PSIP1 IFNAR1 HNF1A TTPA TRAF2 SLC4A1 GRM1 KIAA0319L PRKCZ PIGA CDH2 TYRP1 GADD45B TACR1 HSPA14 CUL3 FMO2 FOSB SCARA3 GLA TRPV4 SCP2 KCNT1 UBE2D2 CDC25C DYSF CXCL2 SREBF1 TNFSF18 PTGIS GAA STIP1 FAAH DNAJC13 DSP ABCC8 VNN1 MCU VPS13C CRLF2 ZFAND1 FGF7 NEFL CALB2 UBC BLOC1S1 CFAP410 CYP19A1 POU5F1 C5AR1 CHGA DYNC1H1 CYB5A GZMB ABCC2 DYRK1A HAMP BCL6 JAZF1 TNFRSF10A MYD88 IL2RB SLC25A27 CD28 TNFRSF11B SLC2A4 FAM120A SUMO1 AKAP9 CAMKK2 CYP21A2 FRZB HLA-DQB1 TP53INP1 SORCS2 NCAM1 DGKQ ALDH3B1 MYLK SPARC H2BC21 MDH1 CD38 PEX5 UNG HRH1 VEGFC DIABLO AVP BBC3 OTC SNCB ADRB3 NDUFA13 TFEB FH CACNA1A PML MRPS34 CD274 FKBP1B CD55 ALDH3A2 CACNA2D1 RYR3 PPP5C GAL GADD45A NEDD8 DAXX NQO2 CHEK1 XRCC6 DUSP19 AGRN UBQLN4 LANCL1 SLC19A3 LAMP1 PYCR2 TARS2 GLT8D1 MKI67 SIRT6 GRIN2A SLC25A1 ATR BRCA2 TOP1 MSR1 ENDOG CYP20A1 FMR1 SENP3 IL3 HK1 TLR5 YAP1 B2M MAPK7 SCARB1 MECOM CX3CR1 SLC8A1 FTL CXCR1 SCN4B SLC7A1 HLA-DRB5 LBR MUC1 PLCB1 ATF6B MAPK8IP1 ACACA HSPG2 CDKN2B MDH2 TLR7 CPQ SORD VAPB SFTPB SELENOK BSG KRT18 C5 NR1H2 IL11 FABP1 ACTN4 ODC1 CASP4 CDH5 EEF2 MUC5AC UBQLN1 HPSE SCGB1A1 BCR ADH1A MT-CO3 HRH2 UBQLN2 OXTR TALDO1 FTH1 BACH2 ABCA1 LIN28B SLC7A11 CDK6 FCGR3A RARA CLIC1 HLA-A GH1 GRIN1 ZC3H12A TNFSF4 IL1RAPL2 IL16 DEPDC5 PYCR1 ERCC8 CYP2C8 ACO2 GSTM5 MTA1 NR2C2 TACO1 VIPR1 NOSIP ARNT DDAH1 GPX5 VCL TLR8 LPA PYGM BMP4 TPK1 RAG2 PDE4A SET PPIG GSN RUNX2 IL23A EPHX2 ESR2 VKORC1L1 NFU1 SMPD1 MAPKAPK5 FOXJ1 RRM2B ITGA2 ADRB1 IGF2BP2 ATP5PD IL12B ISG15 CYP11A1 AQP1 HSPA6 RPA1 HAO1 NFYB HK2 TMEM161A PRPH MMP8 APC GSTM4 MAP3K11 PIK3C3 TLR6 PDIA3 CD86 PPP3CA CCK KIT TNFRSF10B H3C14 ALOX15 DHFR LCAT IL1RN TAT SLC40A1 CCNB1 UNC13A TPI1 NOD2 EPHA4 SORL1 CYP17A1 HDAC2 BATF SIAH1 CYP4F2 FASN C3 GLS PRKCG PDGFRB SERPINH1 PF4 CHMP2B GADD45G FIG4 SULT1A3 TNIP1 CR1 SFTPD KIR2DL4 BLK MMP7 ATXN1 ASL AHR RPTOR PHYH ABCG2 RETN TCF7L2 ANXA11 TEK TNFSF11 BACH1 ELAVL1 KL HBEGF LYRM4 CD46 CXCL16 CD276 UCN OSM FYN NDUFS7 IL33 ROCK1 FOXO4 VASP NCF4 CCR7 NEK1 HERPUD1 TPPP3 PPARD RTN4 CYP3A5 CAMK4 IL6R AREG PFKM RCAN1 NDUFA1 YBX1 JUNB SDC1 RBP4 PLD1 ACAD8 PDLIM4 BRAF ASPA DNM2 UTRN UCN2 CCR5 FECH ADAM10 ENC1 PNKP SMAD2 PTX3 PEPD TNFSF15 ITGB3 CAMK2G CIITA MGMT PPOX PRDM10 CD69 SELENOT GDF15 VDR ABCC3 PGK1 RORA PDGFB GPX8 PTPRC IFNL2 SOCS1 DUOX1 EZH2 CTTN PKD1 SELL MSN CAPN2 ADSL DDC CAPN3 CUL1 RNASE3 MICB MUTYH MTTP NOSTRIN PIK3R2 MAPK12 COX15 CD40LG IKBKG PGAM5 CXCL12 AQP4 MMD MAP3K1 SERPINF1 ACTG1 WRN BDKRB2 PDK1 DECR1 EDNRB NES FMO4 MELTF LPL LGALS1 SFXN4 CD34 VTN BGLAP CCNF AURKA RAD51 NDUFS6 TNFSF14 NTF4 ERO1A KLRK1 FIS1 CANX TIMP2 CTSG HDAC9 KCNE2 PKP2 MAPK13 TDO2 CHCHD2 HPRT1 FADD SOX2 EIF2AK4 GIGYF2 MLYCD SLC11A2 MMP14 SELENOP GFER HPX BCL2A1 CFI XRCC5 LTBR HYOU1 FANCD2 CCL11 ATG5

Column: 41598_2025_89770_MOESM3_ESM.xlsx-Sheet2-Unnamed_2
Genes (474): ECE1 CYP27A1 ATF3 MATR3 MRPS16 FCGR2A SETD2 NDUFB9 RHOD KLF2 SYK CCN2 CLEC4A SUMO2 AMPD1 NDRG1 SPR HLA-B ADM GSTA4 ALDH1A1 LRPPRC ANGPT1 DHCR24 RELA OXR1 HLA-DRB1 GLUD1 GSTO2 IRF5 TUBA1B STK24 DNAJB1 NTS ABCB1 GRM5 HSPB2 IRAK1 SIRT3 DLST NME1 CSF3 AHSP LTF CRHR1 PDYN CTSB CDH1 PLA2G4A KCNQ1 APOB EIF4G1 MYO9A S100A8 BECN1 STUB1 VHL CST3 NGFR C4A STK11 CASP7 G3BP1 MYH6 BTN2A2 ANXA2 OSGIN2 NEFH FKRP POR SGK1 SLC18A2 SLC25A3 ATXN3 IGF2 NRG1 PRKAB1 BACE1 PAH GLUD2 NLRP1 ANK2 CD80 COL2A1 GRIA1 CCNA2 HNRNPA1 GCLM FMO1 HSD17B10 NRF1 AOX1 EPHX1 APAF1 VIP TNFSF10 GAP43 IDO1 STK4 LTA CSK ADA EP300 LONP1 GLO1 QDPR TJP1 FCGR3B CD44 SRF ERCC6 ATF2 CHCHD10 GRB2 HOMER1 HTR3A CDKN1B VARS2 PVR IL5 EIF2B3 ALOX5 RPS6KA5 ZNF830 HTR2C PKM FKBP5 PDCD1 NEIL1 MME CEBPB IFNA1 C4B UCP1 ANGPT2 HGF LGALS3 SLC25A13 PLG SOCS3 BAD FGFR1 TAF15 SLC1A1 ACTB CXCR3 IRS1 PSEN2 BRF2 ADAMTS13 DNMT1 HNF4A TGFA TGFBR2 ITM2A BIRC5 PEX12 MFN2 CDK4 OPA1 NDUFA10 IAPP CXCL9 ACOX2 IKBKB CD4 ITIH4 EIF2AK1 SRXN1 TIA1 BAG3 LAMP2 GSS DNAH8 AKT2 IREB2 MRPS14 NLRP3 CD244 PLA2G2A TBK1 TRPA1 PTPN22 TPT1 ADH1C ALDH3A1 CBS MAP2 PRKD2 AKR1A1 IL2RA JAK1 RNF112 PCNA TPM1 RPS6KB1 GRIN2B CFH SNTA1 DDAH2 DRD1 GFM2 SERPINA3 CCL3 CALM2 BAK1 TSFM TNFRSF18 BMP2 MRPL44 CD79A STK39 NOL3 CRYAA H2AX SIL1 HLA-C AR ITGB1 BCHE SCO1 SIGMAR1 CDC42 S100A9 TFAM SERPINA1 ALOX12 ATP13A2 SLC10A7 DNASE1 HSP90AB1 CALB1 MSRB3 TRPV1 EIF2AK2 EIF4E TYK2 GYG1 TLR3 FDXR HMGCL OPTN UBE2L3 MCL1 INSR SYP HCRT ENO1 NTHL1 ERBB2 MRPL51 MT3 DAPK1 DCLRE1B CXCL10 MBL2 EPHA3 THBS1 ITPR1 CCL4 CLIC1 OXT ACE2 TP73 PLCG1 CAMP FLT1 CNTF E2F1 MT-ND4 CPOX TBP RAN PKLR PRKG1 F5 PENK NDUFS1 GLE1 COQ2 NAGS NAMPT PLAT DRD3 NAT2 PRKCA COX6B1 STAT4 MRPS22 CCS MBP KLF4 CXCR4 ADCY10 FOXM1 HBA1 F8 TYMP SMARCA4 ENO2 TSC1 DMD TTR CHUK IGF2R TGFBR1 LPO CDK1 IDH2 MIF NDUFS8 BTD DLG4 GNAS EPRS1 CYP2A6 NDUFA9 HSPA9 ALDH9A1 MMP13 AIF1 CALML3 BTN2A1 CALM3 STK25 PVALB SETX TLR9 CHKA BRCA1 PXN NTF3 IGF1R MAP3K7 SLC6A2 FCGR2B ARG2 CASP2 RAF1 MT-ND3 DCTN1 FOXP3 CYP2B6 MAP2K7 NRAS MTRFR ALAD GP1BA CXCL1 DRD4 HDAC1 TNFRSF1B MAP2K6 REST OPRD1 ELK1 MSH2 HMGCR ACSL4 BCL2L11 IGF2BP1 KCNE1 FGF1 CFTR SLPI ADPRS LYN TNFAIP3 DES OXA1L UCP3 KCNJ5 DAO IFNB1 ACTA1 RXRA PIK3C2A XIAP NTRK1 PECAM1 RB1 DSPP ANG SCN4A CARS2 PDGFRL ABCC1 ADORA2A XRCC1 DRD5 CYC1 EPAS1 EDNRA ITGAL GJA1 IL15 UCHL1 KCNJ2 CCR6 CREBBP EIF2B4 A2M TGFB3 PIK3R1 GHRL COA8 PIK3CB LCN2 CSF2 SMAD4 PFN1 MAPKAPK3 HLA-DPA1 VIM GSTA2 PLAUR HLA-DOA EIF4EBP1 CTSD GAD1 HSPA1B ITGB2 LCK RAB5A MTHFR NDUFA6 TRAP1 PEX11B PPP1R15A TOR1A EPX SDHAF2 GLS2 MT-ND6 SLC1A2 SESN1 SNCAIP NTRK2 TGM2 TGFB2 MTFMT IRF1 CACNB4 TRIM21 CR2 PDIA2 H2AC18 CFLAR PTPN1 NFE2L1 MMP3 NR1H4 ADAM17 ERBB4 ACTN2 KIF1B GRN PTS SCN2A S100B KCNMA1 MAPK11 TNFSF9 MTR LIG3 KRT8 SLC17A5 ELN CXCL12 DYNLL1 PPIA NDUFS2 ISCU SCO2

Column: 41598_2025_89770_MOESM3_ESM.xlsx-Sheet2-Unnamed_4
Genes (436): CYBA CPT1B CD40 FOS HSPA5 MAPK8 DLD GTPBP3 SELENON CDK2 TREM2 MT-CO2 BDNF JAK2 CP MAPT GLRX SRC UGT1A1 TLR2 EGFR SDHD POLG ELANE HLA-DRB1 MT-CO1 MSRA AARS2 FGF2 ATP5F1A CD36 ATM SDHA PLA2G6 TRDN PRKD1 SESN2 HRAS NDUFV2 RYR2 AKR1B1 MET NDUFS4 PRDX2 TECRL NUDT1 TYR CASP8 ATP2A2 APP IGF1 TARDBP CDK5 RAC1 CASQ2 TXN IL1A PRKCD PTGS2 CHKB GPX4 MSRB2 PON1 FUS HSD17B4 ACP1 MAPK9 SMAD3 SLC5A7 CS CPT2 THBD NDUFV1 F2 HFE HADH NOTCH1 GFM1 POMC BMP6 SELP MAPK10 ADRB2 TIMP1 PGD GFAP HLA-DRA CYP1A2 CYP2C9 HMOX1 KEAP1 HIF1A NOS3 CYCS NOS2 XBP1 PARP1 KRIT1 PTK2 RYR1 ALB HSPD1 NPY OSGIN1 ITGAM MT-CYB SLC18A3 ENG DRD2 ACADS RHOA EEF1A1 CACNA1S MTOR IL4 TUFM FN1 PRDX4 NDUFAF2 PTPN11 TNFRSF1A PRKAA1 CYP2E1 TAC1 CCL2 AKT1 HBG2 PTK2B VCAM1 MMP1 AIFM1 G6PD DBH GSTM1 ACO1 SLC25A20 HBB MDM2 NPPB HADHA SNAP25 ATF6 LDLR MMP2 PNPT1 PC MAP2K3 PPARGC1A FXN ETS1 CCL5 HSPA1A CRH FMO3 PIK3CA C1QBP ACE OGDH VDAC1 GBA1 HADHB STAT3 AGT NFKB1 ALDH2 OPRM1 VCP ATXN2 ADCYAP1 SLC22A5 CYB5R3 MB NOS1AP APOE ECHS1 UCP2 ABL1 SLC6A3 CALCA NDUFA12 BLVRB PRKAA2 PLAU CNR1 MAP3K5 IL1B ACHE HSF1 CHAT TSPO GPX2 NGF ERN1 CRP KDR CLU PPIF TERT EPO NFE2L2 MAP2K1 NOS1 CXCL8 KRAS OSER1 SLC25A4 CASP9 FOXO1 CRYAB CYP2D6 ADH5 MT-ATP6 SUOX IDH1 XDH SDHB FARS2 GLRX2 AOC3 SST PON3 CREB1 GSTO1 GSTP1 NQO1 IL10 CPT1A CDKN2A GDNF MMP9 SELE NPM1 TFRC PIK3CG SGCB ARG1 PRKCB MAPK3 HSPB1 SDHAF1 PON2 IL1R1 AGER DDIT3 SPP1 NOX4 LEP HSPA8 TGFB1 RAC2 GSK3B CACNA1C MAOB CTNNB1 HTR2A NCF1 MT-ND5 TP53 SHC1 EIF2AK3 PARK7 ICAM1 MTO1 GCH1 RPS27A IL18 ACADL ADIPOQ HTT GCLC MECP2 IL1RN PRDX1 SOD2 PRKN SIRT2 STAT1 PLA2G7 ELAC2 PTGS1 ETFB INS IL17A PDHA1 P4HB LOX MAPK14 VWF HP TXNRD1 GPX1 TPH1 IL2 MPO HMOX2 EDN1 ABCD1 TXNRD2 COX5A ANXA5 GSTT1 PRNP PPARA TRPM2 IL6 NCF2 CYP1A1 CYGB ASS1 CALM1 C9orf72 NDUFB8 AGTR1 COMT SLC1A3 CASP1 NPPA GSTA1 BAX ETFA BCL2L1 JUN HSPA4 TXN2 EHHADH EIF2S1 OGG1 PDE5A SIRT1 ACADVL CTLA4 MSRB1 CAV1 HMGB1 CYP11B2 CYBB PRL MT-ND2 GPT TREX1 FOXO3 GPX3 MGST1 GAPDH IFNG DUSP1 GLUL CDKN1A CYP1B1 OXSR1 PTEN GCDH EGR1 KNG1 SOD3 CDKN3 CSF1 HTR1A PRODH CAT HSP90AA1 DNM1L SQSTM1 LRRK2 TNF NGB HSP90B1 PPARG CCND1 MYH7 GGT1 TPO KCNH2 TRMT10C TSC2 APOA1 IL13 CASP3 FAS CYP3A4 SLC6A4 GSTM2 SNCA ACADM TTN CALR SCN5A ACAD9 MAP2K4 GSTM3 PRDX3 CYP2C19 ESR1 BCL2 FASLG CAV3 NDUFS3 HTRA2 SLC2A1 MYC PRDX5 APEX1 MAOA APOH TH OLR1 NR3C1 PRDX6 TXNIP GSR NR4A2 SERPINE1 PINK1 REN TF NFKBIA CRAT MAPKAPK2 MAPK1 NR3C2 F3 TLR4 VEGFA GPX7 MT-ND1 PSEN1 SDHC H6PD SOD1 LMNA SP1 EGF ATF4 NOX1 ACOX1 ETFDH

Column: 41598_2025_89770_MOESM3_ESM.xlsx-Sheet3-Supplementary_Table_3_Protein-Protein_Interaction_PPI_Network_Demonstrating_the_Importance_of_Genes
Genes (46): CALCA MUC1 CXCL9 IFNG SPP1 AREG CYP3A5 CALB2 NRG1 HBB MMP7 RNASE3 TJP1 SFTPB FGFR1 IGF1 ITGB3 CCL2 FCGR2B HP CDKN2B IL1RN CD86 SOX2 UCHL1 GPT MMP9 MPO DSP EPO CAMP DMD CXCL1 RORA SNCA CYP1B1 PLA2G7 HAMP TFRC SLC40A1 SFTPD KIT DYSF CD36 ADM AOC3
